Source: Rummagene, which extracts columns of genes from supplementary tables. Genes are given as human symbols even where the study used another organism, and not in the table's order.

Genes (68): ARID3A, ARID3B, ATF7, BHLHE40, CEBPZ, CREB1, CTCF, CUX1, DNMT1, DNTTIP1, E2F3, ELF1, ELF2, ESRRA, ETV6, FOXK1, GABPA, GATAD2A, GLI3, GLYR1, GZF1, HIC2, HMG20A, JUND, KDM2A, KDM2B, KLF13, L3MBTL3, LIN28B, LTF, MAFF, MBD2, NFYC, NKRF, NR2C2, NR2F2, NR2F6, NRF1, PURA, PURB, RBPJ, RFX1, RFX5, RXRA, RXRB, SAFB, TBPL2, TBX3, TCF7L2, TEAD4, TERF2, TFAP2A, TIGD2, TP63, TSHZ3, YBX1, YY1, ZBTB10, ZBTB7A, ZBTB7B, ZFAT, ZFP64, ZNF24, ZNF331, ZNF768, ZNF787, ZNF845, ZNF888
Column: ADVS-12-e07642-s001.docx-0-TFs

Genes (5): BHLHE40, CGA, CYP11A1, CYP19A1, HSD17B1
Column: ADVS-12-e07642-s001.docx-1-Gene

Paper: PMC12667488
